Paper: PMC8103031
Source: Rummagene, which extracts columns of genes from supplementary tables. Genes are given as human symbols even where the study used another organism, and not in the table's order.

Column: Table_1.xlsx-Luminal_A-end
Caption: To get heterogeneous CBPs (**Supplementary Table 1**)  Click here for additional data file
Genes (68): DST, GNG7, CD3D, LMO2, MAOA, ALDH2, PDGFA, ALDH1A1, SOCS2, RPS6KA3, GNG2, GAS1, CDKN1C, NRN1, KLF4, FOXO1, CBX7, TP63, ARAP3, PDK4, EGR2, PDGFRA, SORBS1, CD36, KRT5, HBEGF, ACTG2, AOC3, NPR1, ANXA1, ERG, ACSL4, ENPP2, MET, PPARG, TCF7L2, STAT5A, CAV2, FABP4, NEDD9, ADIPOQ, RHOJ, RHOU, ANGPTL4, ID1, ADD3, LAMC2, LAMB3, FLI1, SGK1, ADH1B, PLIN1, PER1, LMOD1, TWIST1, IL2RG, GNG11, KIT, KRT14, EDN1, S100B, SNCG, NOTCH4, GPD1, LPL, PTGER4, MYH11, MAP3K8

Column: Table_1.xlsx-Luminal_B-end
Caption: To get heterogeneous CBPs (**Supplementary Table 1**)  Click here for additional data file
Genes (71): GATA3, KCNK6, IDH2, PPP1CA, RAC3, H2AZ1, ALYREF, RHOD, CDKN2D, FOS, CANT1, KPNA2, MYB, FEN1, CACNA2D2, KCNS3, CXCR4, TNNT1, KLC2, H2AX, CACNB3, CCND1, TRIM11, GDAP1, BMPR1B, FADD, POLR2H, IRF7, BAIAP2, TRIB3, KLF6, POLD4, KCNJ11, GALNT7, FOXA1, JUN, EZR, HMGA1, PLAAT3, ABCA3, CACNG4, CBX4, RAB40C, VAV3, ENO2, RAB3A, FGFR3, H2BC5, COL5A2, ERBB3, TP53INP1, BAX, GPRC5A, H2BC12, RARA, VAV2, H2BC21, SLC25A10, ARF1, ESR1, DEGS2, EBP, FXYD3, ERBB2, SLC39A6, NME3, TFF1, BCL9, PIGQ, CA12, PCNA

Column: Table_1.xlsx-Basal-like-start_of_edge
Caption: To get heterogeneous CBPs (**Supplementary Table 1**)  Click here for additional data file
Genes (87): TYMS, ACOT7, AURKA, NANS, CDKN2A, CCNB2, H2BC12, CTPS1, CANT1, H2AX, FEN1, CDC25B, MMP1, AGPAT2, H2BC5, PSMD3, UGP2, LPAR2, ACAA2, ASNS, MTHFD2, NEK2, AURKB, PSMB3, NHERF1, CXCR4, UBE2T, KIF20A, CCNE1, H2AC6, POLR2H, CRTAP, TUBG1, BUB1, DBF4, ECT2, BIRC5, MND1, RFC4, EZH2, E2F2, RUVBL1, FOXM1, CDK1, ACSL1, SLC6A9, CDC7, CDCA8, ISG15, LPIN1, DTYMK, CHEK1, H2AZ1, CENPA, A2M, H4C9, CCNA2, RRM2, ME1, PSME2, HADH, ATP6V0B, TTYH3, CDC25A, NME1, RACGAP1, SAP30, MMP14, RFC2, LMNB1, E2F1, CCNB1, MYBL2, PGM1, ARHGAP11A, DHRS3, MAPKAPK2, PLK1, IL4I1, TK1, PAK1, ATP6AP1, FOS, MBOAT7, FADS2, NFIB, PKMYT1

Column: Table_1.xlsx-Basal-like-end_of_edge
Caption: To get heterogeneous CBPs (**Supplementary Table 1**)  Click here for additional data file
Genes (128): CENPN, CENPH, KIF2C, PCNA, SLC25A10, RAD21, CDC45, CENPM, CDCA8, TFRC, KPNA2, TPX2, PRC1, CTPS1, MMP1, COL5A2, KIF23, CRABP1, H2BC5, CERS2, COL1A1, HADH, GSN, LPIN1, KIF20A, CDC20, RRM2, ZFP36, TUBG1, H2BC12, CDCA5, FANCI, DGAT2, H2AX, POSTN, NEK2, CDC25A, KRT17, CDC6, RHOD, SPC25, BUB1, EZH2, ACAA2, SPC24, PAK1, BAMBI, CCN1, FADS2, CCNB1, COL3A1, RHOQ, CDK1, MMP9, AURKB, MCM4, ME1, POLR2H, TK1, CCNE1, RCC2, ACOT7, ZWINT, DPM2, CXCR4, E2F2, ZWILCH, CDKN2A, VIM, CDC25B, CDT1, DSN1, IDO1, LMNB1, ORC1, NME1, MCM6, H4C9, FOS, LAMC1, CRABP2, MCM2, CCNA2, FOXM1, HPRT1, CCNB2, TNFRSF12A, TACC3, BUB1B, COL5A1, UGP2, NANS, UBE2T, UBE2C, PGM1, TTYH3, STAT1, E2F1, BIRC5, CDKN2C, H2AZ1, IL4I1, SKA1, CENPF, AURKA, DLGAP5, RAD51, DTYMK, NCAPH, CENPO, NCAPG, CANT1, H2AC6, CENPA, MAD2L1, NCAPG2, ECT2, TYMS, NUF2, NDC80, HMGA1, ORC6, RACGAP1, STMN1, RETSAT, PLK1, SLC6A9, PKMYT1

Column: Table_1.xlsx-Her2-enriched-start
Caption: To get heterogeneous CBPs (**Supplementary Table 1**)  Click here for additional data file
Genes (54): PDGFRA, TYMS, NR3C1, CCNB2, ITGA1, NUP210, LOXL1, PSME2, MYBL2, CDCA8, UBE2T, CHPF, NRP1, H4C8, PPP2R1B, RHOQ, ME1, VAV3, SMC4, STAT5B, KDR, ALDH1A1, PRLR, MMP13, NME3, LRP1, CCNB1, NT5E, FOXM1, RACGAP1, CCNA2, HPRT1, ECT2, TGFBR2, KIF20A, UNC5B, AK4, PIK3R1, MMP1, LPAR2, MYB, PYGL, NEK2, NME1, MMP11, DLC1, CTPS1, CDK1, AURKA, ARHGEF6, CHST11, RRM2, EFNA1, VAMP8

Column: Table_1.xlsx-Her2-enriched-end
Caption: To get heterogeneous CBPs (**Supplementary Table 1**)  Click here for additional data file
Genes (82): H4C8, PIK3R1, NUP210, LYZ, CCNB1, DCN, LAMA4, FOXO1, SMC4, VCAN, NEK2, RUNX2, DKK3, TYMS, SDC1, AURKA, MMP1, TGFBR2, RHOQ, DPYSL2, FOXA1, F2RL2, CDK1, CD34, ZWILCH, CENPF, NCAPH, TP53INP1, KDR, NME1, LRP1, CCNA2, LAMC1, SNRPB, CA12, ZWINT, NT5E, COL14A1, MMP13, SPP1, CCNB2, ZEB1, NRP1, GSN, RRM2, VAV3, MYBL2, FANCI, BUB1B, FZD4, BUB3, ACSS2, MFAP5, FUT8, STAT5B, NCAPG2, PRC1, AK4, SPTBN1, PER2, BGN, SH3D19, UBE2C, DLGAP5, STMN1, SPAG5, PPP2R1B, FOXM1, GPC4, UGP2, CTPS1, RACGAP1, EPS8, MYB, KIF2C, ME1, TFRC, UGCG, TACC1, CDCA8, GAS1, NME3
